Paper: PMC9758178
Source: Rummagene, which extracts columns of genes from supplementary tables. Genes are given as human symbols even where the study used another organism, and not in the table's order.

Column: 41598_2022_26395_MOESM6_ESM.xlsx-Table_S3-Table_S3_the_genes_of_turquoise_module
Caption: samples and part of gastric cancer sequencing samples (Details of picking samples in Table **S1**)  Supplementary Tables
Genes (326): FRZB, MMP2, CSRP1, TNC, MMP19, DPT, SPARC, PTGES, PLPP1, TPM2, TFPI, F3, RCAN2, FILIP1L, TUSC3, GFRA1, MRC2, ASPN, PTN, C1S, DKK3, HSD17B2, FBLN1, PDPN, EDNRA, IFI27, ABCA8, ANTXR1, PHLDA1, C11orf96, UCP2, CCN2, TIMP3, ELN, ANKRD37, PITX1, IGFBP4, FHL2, PRKAR2B, LGALS1, PCSK6, COL5A1, GJA1, MRGPRF, ENG, CLEC3B, NID1, TIMP1, GLT8D2, SULF1, ITIH5, SERPINE2, APOD, VSTM2A, F2R, RND3, SNAI2, GSN, MGP, SCPEP1, ISLR, LTBP2, ACKR3, AKAP12, CAVIN2, FN1, ENPP2, FIBIN, CKS2, SDC2, PLAU, SVEP1, INSC, FXYD1, PLPP3, SYNPO2, CXCL12, SLITRK6, DMKN, GPX3, SERPINF1, COL4A1, MFAP2, PTGDS, LMOD1, MOXD1, SRPX2, MSC, TCIM, MAMDC2, HSPB6, ADM, NRG1, SCARA5, ECM1, BGN, PLOD2, LUM, COL1A1, TSLP, EFEMP2, ALDH1A3, THBS1, FHL1, DIO2, TAGLN, GGT5, CTHRC1, PDGFD, FKBP10, ACSL4, NSG1, IGFBP7, CPM, LAMC1, ETS2, MGLL, HSD11B1, FOXF1, MMP14, CCL11, TPM1, DAB2, C4B, TMEM100, AEBP1, PXDN, DPYSL3, IL15RA, FBLN5, MYL9, TGFBI, ABCA6, LAMA4, FXYD6, NEXN, ADAMTS1, ADAMTSL1, PROCR, ROBO2, RAB31, VIM, CTSK, COL5A2, OLFML3, MATN2, RCN3, CPED1, APOE, PDLIM7, ANXA1, SRPX, ACTA2, SGCA, APCDD1, ITGA5, CERCAM, CYGB, PAPPA, MMP11, TSPAN2, EMP1, TMEM47, CNRIP1, MFGE8, COX7A1, QSOX1, PID1, HAPLN1, BMP4, NTF3, C3, C4A, VCAN, NR2F1, SGCD, THY1, FAT4, COL18A1, PALLD, CAV1, CSF1, GNG11, TRPA1, FBN1, TUBA1A, TM4SF1, CCN1, SPRY1, FSTL1, AKR1C1, POSTN, PRR16, CLMP, COL6A3, CTSC, HTRA3, WNT4, TCEAL7, PLAT, TMEM158, PPP1R14A, COL14A1, CFD, ADAMTS5, SPARCL1, CCL2, LTBP1, PIEZO2, SPON1, TNFAIP6, PCDH18, CAV2, PDK4, HAS2, LMCD1, COL6A2, SGCE, BMP2, COL4A6, EHD2, A2M, CAVIN1, RARRES2, TMEM176A, MMP23B, COL1A2, GASK1B, ANGPTL2, COL4A2, IRAG1, EDNRB, COL6A1, CDH11, WNT5A, SMOC1, NEGR1, BMP5, FLNA, DLL1, ADAMTS2, PLXDC2, PAMR1, PLAC9, EMID1, MXRA5, TCF21, MSRB3, PTGDR2, FGF7, ID3, LRP1, CALD1, PDGFRB, VCAM1, MYLK, FMO3, IGFBP6, TNXB, COL12A1, IGFBP5, HAAO, TNFAIP2, PTGS1, THBD, NNMT, OTULINL, LRRN4CL, COL3A1, SPON2, AGT, MFAP4, CCDC80, COL15A1, C1R, WFDC1, PCOLCE, TMEM204, GUCY1A1, TFPI2, ENHO, WARS1, ACTG2, F2RL2, LHFPL6, PODN, PLXDC1, PLTP, PDGFRA, ANGPT1, LOX, LAMB1, TMEM119, PMP22, CFH, SAMD11, ADH1B, PTGER2, TUBB6, COL4A5, SERPINH1, CXCL14, LSAMP, GEM, PDLIM3, IGFBP3, CHL1, MXRA8, NID2, CLEC11A, HGF, HTRA1, CD248, SOD3, CDH13, CPXM1, BMP1, PTCH1, TGFB1I1, ABI3BP, TIMP2, EFEMP1, EDIL3, LOXL2, DCN, PCDH17

Column: 41598_2022_26395_MOESM6_ESM.xlsx-Table_S5-Table_S5_183_low-methylation_and_high-expression_genes_in_high_risk_group
Caption: samples and part of gastric cancer sequencing samples (Details of picking samples in Table **S1**)  Supplementary Tables
Genes (183): MYOZ3, TIMP2, TMEM132C, KCNK2, ZNF385D, GAP43, CILP2, EBF2, SORCS3, CRTAC1, RSPO2, GABRG2, ANTXR1, COL14A1, AMPH, COL6A2, ARHGAP20, LIMS2, NEFL, ITGA5, HPSE2, CNTN4, DLG2, RIPPLY2, HAND2, ZNF804B, PTPRN, FAT4, ATP8B2, AVPR1A, POU4F2, FBLN1, RBM24, CRCT1, GALR1, PPP1R14A, PCDH10, CHODL, PDE3A, CIDEA, DPYSL5, ZFHX4, GFRA2, VWC2, STMN2, RAB31, EPHA6, KCNIP1, DZIP1, MAP1B, ZEB1, SLITRK3, MAGI2, GALNT13, AOX1, FGF5, ITIH5, PRKD1, ADD2, CHRM2, HAND1, C14orf39, FRZB, SLITRK5, ST8SIA3, MEOX2, GJA1, TAC1, NKX6-1, DBX2, COL24A1, PHOX2B, PTH1R, JAKMIP2, PPP1R3C, NAP1L2, BMP3, ZBTB16, COL2A1, CALY, NPAS4, STXBP5L, SLC18A3, NRXN1, VCAN, PLCXD3, NPY5R, RGMA, AEBP1, NTRK3, GRIA3, PTCHD1, CHRDL1, KCNA4, RGS2, PABPC5, GLI3, CYTL1, RORB, OLFM3, SLITRK2, CDH18, DPYSL3, RECK, SGCE, CPEB1, DLK1, CDH10, CRYAB, SLITRK4, DPP6, CCNA1, KCNT2, FGF14, PYGO1, IRX1, LRFN5, RSPO1, TRIM71, SLC17A6, ESX1, ENOX1, THBS4, FGF10, POU3F3, SCARF2, CADM2, SPOCK3, NRXN2, KCNA1, SLC5A7, PTCH2, TLL1, GHR, PKIA, ZFPM2, PTX3, ADCYAP1, HTR2A, FGF2, DPP10, PRICKLE1, NPR3, NRK, EPHA7, NT5C1A, SLIT2, CNGA3, KCNJ8, DOK5, RPRM, BEND6, SNAP25, PRLHR, NRP2, XKR4, KIRREL3, NGF, BARHL2, RERG, PCOLCE2, ATP2B4, NOVA1, ZNF521, PROKR2, WDR17, CALCR, GPC6, MAPK4, AMOTL1, ACSS3, SYNE1, TRIM9, RXRG, ACTA1, APBB1, VIPR2, ST6GALNAC5, NEFM, CPXM1, TCEAL6, FMN2, ALDH1A2
